Paper: PMC9822106 (part 73 of 178)
Source: Rummagene, which extracts columns of genes from supplementary tables. Genes are given as human symbols even where the study used another organism, and not in the table's order.

Column: pcbi.1010761.s009.xlsx-Epi_GEMs-V1284
Genes (42): PXK, CCDC50, FAABTP, COG8, DUSP23, NSUN3, RNF41, NSF, VAMP1, FAM76A, MTRFR, RASA2, TENT4A, ST8SIA4, SIMC1, SLC27A2, TNFRSF10A, NFKBID, PPTC7, GCSAM, WNT10A, RUNX3, CTDSPL2, SFSWAP, WDR89, ANKRD37, KDM3B, ADAMTS1, LILRA2, SERPINB8, TRIM8, VAV3, SETD1B, RBM12, SP3, MAN2C1, TM6SF1, CFH, ZNF587B, TFDP2, GCNT2, MFGE8

Column: pcbi.1010761.s009.xlsx-Epi_GEMs-V1285
Genes (41): CHFR, WIPF3, ASXL2, VMAC, LRG1, ARHGAP24, ALPK1, GOLGA8A, CEP350, PHKB, FCHSD2, TRIM5, AP3M2, ZBED5, TMEM87B, TDRD3, SMAD5, MAP7D3, EMCN, GABRP, SNX14, SPATA13, ZMYND8, LY96, PRKD3, DLL4, BOD1L1, MTF1, KIAA1328, DRC12, EPB41, CCNT1, GBA2, RBL1, NSUN6, STARD4, ARRDC3, NUP107, SPTY2D1, NCOA2, SLC35E2B

Column: pcbi.1010761.s009.xlsx-Epi_GEMs-V1286
Genes (43): OAS3, RCOR1, PHC3, KLF10, PUS10, TOGARAM1, SESN1, STAC3, MTUS1, ARRB1, DUSP2, GGA2, USF3, NUP107, RRP12, IL24, SETD2, KICS2, NBN, ZNF654, SNRNP48, DDX60L, PPP1R35, ZNF282, TTC16, SNX10, ALG6, PABPC3, HBEGF, NUP58, SCG5, CHSY1, LAMA3, STEAP1, ZNF703, ATAD2B, NF1, SLC16A3, RAPGEF6, ARB2A, ATG16L2, NAAA, ZNF573

Column: pcbi.1010761.s009.xlsx-Epi_GEMs-V1287
Genes (43): ZNG1B, KICS2, RELN, CRCT1, SPHK2, KMT2D, ZNG1E, PIK3C2A, TBC1D2B, GTPBP1, RUBCNL, CMTR2, NOL10, LRRC17, RFX1, EFR3A, SH3BP2, SLC25A42, RFX2, STN1, AGAP9, ATP13A2, SUZ12, DENND2C, AP3S2, CES2, WHAMM, PPOX, BMAL1, SLC43A2, SLC40A1, NAIP, SMCO4, DOCK11, TUG1, GAPVD1, CDK11A, RIMKLB, MED1, NBAS, ARIH1, SLCO3A1, LMTK3

Column: pcbi.1010761.s009.xlsx-Epi_GEMs-V1288
Genes (46): ABR, STAM2, C17orf67, RCN3, PSCA, CLEC16A, CCDC88A, RPS6KA5, UACA, SWAP70, TMEM120A, RBM43, YBEY, CRKL, PCNA, C5orf63, MAVS, TIMP2, CNOT8, GNGT2, CBFA2T3, FAM228B, VPS54, ECHDC2, RGP1, AGMAT, MEX3C, MPP1, EGLN1, S100P, AMT, XRRA1, AGO3, PSD4, SUPT20H, ZNF814, FCGBP, MT1E, ACTB, EML4, HNRNPUL2, GOLGB1, FILIP1, ADA, MID1IP1, TAB3

Column: pcbi.1010761.s009.xlsx-Epi_GEMs-V1289
Genes (44): CSKMT, KBTBD2, HAUS2, MDFIC, PTPN12, TMEM116, PNPLA2, AGFG1, CH25H, HBEGF, EGR3, NDRG2, OAS1, SNX9, IVNS1ABP, CPD, PEX1, HELZ, ASPSCR1, WIPF3, GATAD1, FABP5, THAP12, MBD6, NCOA7, SERAC1, KIAA2013, C6orf136, RPS29, ATR, PHLPP2, CD244, GALT, TMEM91, DAPL1, MCTP2, ZNF18, IGFBP4, CEPT1, FILIP1L, IPMK, NT5C3A, CMTM4, ZNF652

Column: pcbi.1010761.s009.xlsx-Epi_GEMs-V1290
Genes (49): SLC35E2B, MAN2C1, PBX4, ZNF624, GPALPP1, ZNF570, SP1, P4HTM, ASTE1, ZNF180, OXR1, SLA2, EVI5, RASA2, TMEM120A, GSAP, LMNB1, TRAPPC5, NOMO1, CEP57, DYRK2, ALG12, SYMPK, KAT7, KMT5B, CATSPER2, SMARCC2, TRIM66, ORC4, SEMA3B, MKNK2, SETD2, C1QB, SLFN12, SUPT3H, CENPB, DENND1A, CIDEB, MAPKAPK2, SKI, MTMR1, DUSP1, TTPAL, BLTP3A, COL19A1, CD24, GTF3C1, LRRC26, TGFBRAP1

Column: pcbi.1010761.s009.xlsx-Epi_GEMs-V1291
Genes (46): PRRC2A, TFEB, MAP2K6, ZNF587, LHFPL6, FIG4, SCRN2, CAPN10, ZNF117, RAMP3, GJA1, NCOR2, EXOC8, TRAK2, PPIL2, RGCC, CNBD2, POLD4, CA11, AGAP4, NVL, AP4E1, MT1F, GSR, RMDN2, NGDN, NUP50, GZMM, SLC37A3, TOX, PAPOLG, EHBP1L1, CFAP410, PLCG2, DICER1, C2orf42, SAXO6, COG2, TMTC2, RAB27B, PHC3, ZBED6, HEATR3, TM6SF1, PHF3, ZNF280C

Column: pcbi.1010761.s009.xlsx-Epi_GEMs-V1292
Genes (45): SNN, FBXL5, PGF, CLDN15, YLPM1, LCOR, MAPDA, JCHAIN, LYN, HYCC2, SPIB, ATG2A, TTN, FRMD4B, AP5M1, PSMA6, NCF2, POC1B, MLLT6, TP53I11, UBR4, TBPL1, LIPA, ADAM12, HACE1, HERC6, ZNG1E, DOK3, TBC1D31, ENO2, FCF1, REV3L, SUZ12, SNX27, CPNE8, ARAP1, CTCF, DGCR6, LYVE1, DBT, ZBTB4, SMIM8, CTSD, YTHDF1, MAP2K7

Column: pcbi.1010761.s009.xlsx-Epi_GEMs-V1293
Genes (43): GON4L, RCOR3, ARID2, PDE2A, RMND5A, ZNF747, ZNF212, HARBI1, CD79A, PLEK, DSTYK, ZHX2, FBXL20, APOLD1, POLL, KDM3A, SOX9, WASHC2C, SLC25A26, GTPBP2, TBC1D14, ZNF14, PDE4D, FABP5, IGFL2, GDAP2, TRMO, TMEM168, PPP6R1, NR1D2, TBL1X, TBC1D15, SCAMP1, PPP2R5E, GATAD2B, GJB2, ZNF33A, NCK2, LBH, ATXN1, B3GNT7, MX2, BAHD1

Column: pcbi.1010761.s009.xlsx-Epi_GEMs-V1294
Genes (40): CTBP1, GCHFR, GASK1B, SOCS7, TAOK2, ZNF480, TAB2, WWC3, LPIN2, ARID1A, GPATCH1, HTRA1, MEX3C, UBR4, LRRC14, GATA3, PTCRA, NOSTRIN, KBTBD11, ZNF385D, RIT1, WDTC1, LRRC8D, RAB9A, DRC8, GTPBP10, SETD5, POLG2, SLC38A12, MAP3K7CL, RCAN1, TRIB2, SPNS3, ZNF628, TBC1D20, USE1, GTPBP2, ALKBH6, FBXO44, YTHDF3

Column: pcbi.1010761.s009.xlsx-Epi_GEMs-V1295
Genes (44): ZNF814, DYRK1B, ABLIM1, CWC25, SLC35A1, WDTC1, AP5B1, GPAT4, COG8, THAP7, TP53INP2, NBAS, SETX, HAS2, SWT1, FOXN2, HNRNPUL2, SLC24A4, MKLN1, CNPPD1, EGFL7, SHROOM1, USP24, NRP2, MT1M, RASGEF1B, NR5A2, VMO1, LAMB2, ZNF33A, GAK, PPP3R1, EDN2, JAML, IVNS1ABP, DAB2, SYTL2, AP1G2, DENND4C, PGBD2, BCL2L11, POC1B, KLHL8, WDR26

Column: pcbi.1010761.s009.xlsx-Epi_GEMs-V1296
Genes (45): CHRNA1, ZNF551, XAB2, THAP5, SPTY2D1, TRIOBP, L1TD1, TTC7A, CHST2, CRYZL1, RECQL, KDM6B, ADAM17, SLC22A15, SETBP1, METTL8, SLC5A3, MAML1, SERF1A, RBM33, LBH, FBXO9, TOR4A, ARAP1, RNF111, DSE, PTCH2, TENT4B, CDKN2D, TARBP1, ANKFY1, COL18A1, LYSMD3, ESYT2, CCNB2, PRMT2IP, HERC2, HBA2, MTO1, C20orf204, RPP21, PPTC7, RFLNB, NECTIN4, TCF20

Column: pcbi.1010761.s009.xlsx-Epi_GEMs-V1297
Genes (46): PIAS2, ABHD5, HCFC1, ZSWIM4, ORC2, SPTLC2, MYO15B, YY2, STRIP1, DMAC2L, SLC7A6, HVCN1, NFIL3, MILR1, GGA3, THAP7, RNF170, MTERF1, LIMK1, THEM4, SPRY1, PTAFR, SGMS1, PRICKLE4, CYTL1, PNPT1, PSMA6, ZFX, KIZ, PRR14, TNFRSF4, WASHC1, TNFRSF25, FAM111A, NCF2, CCL8, COG1, SPATA20, ZNF518B, ATG16L2, KIAA0930, SHISA2, PLPP3, CERT1, LIMD1, CHORDC1

Column: pcbi.1010761.s009.xlsx-Epi_GEMs-V1298
Genes (47): KBTBD2, ZBTB33, TASOR, CACUL1, ATP2A3, FGD4, NSG1, RANGRF, CWF19L2, TTC32, NNT, MBTD1, CA2, EP300, ADGRG1, POLD4, IFI44L, ORMDL3, CDK19, SLC39A10, DENND2D, HDAC10, NR2C2, SLC2A4RG, DMXL2, XPO7, CRABP2, KDM4C, ZNF264, PDE4A, IL4I1, PDPN, SFSWAP, EEIG1, KCNE4, HSPG2, MGRN1, SPTLC2, EP400, SETDB1, PPP4R3B, DICER1, PTGER4, MYBL2, BICD1, ZNF550, KLHDC4

Column: pcbi.1010761.s009.xlsx-Epi_GEMs-V1299
Genes (45): CENPW, PDS5B, RAP1GDS1, LPAR2, POFUT4, ITGB8, EFNA1, HK2, ZNF429, KDM2A, RGS5, JAML, MIDEAS, TMEM120B, H6PD, CSGALNACT2, GDF11, ZSCAN12, IGF2R, C1S, MAN2B1, NAF1, FAM53B, TGFB3, USP11, FXYD6, KLK6, KDM3B, RGS2, NUMA1, OTUD7B, AFF1, PLPPR2, ZNF281, HIF1AN, ZNF600, BCL2, ATXN1, STX12, UBASH3B, COG5, PDPK1, SIN3B, MAP7D3, GARRE1

Column: pcbi.1010761.s009.xlsx-Epi_GEMs-V1300
Genes (44): TSPAN7, NFAT5, ZNF350, DENND1B, APOA1, TTBK2, FDXACB1, SOS1, GM2A, C1S, NOMO1, QSOX1, ZYG11B, PANK3, ANKRD37, SELENON, DYRK2, NBL1, CA5B, CENPL, CHERP, TPRN, IL10, MLH3, TK2, ZNF550, WNT5A, LIMK1, ZNF12, LTC4S, RIT1, FGD4, SPIDR, SKIC3, SNCA, USP28, RELCH, AGA, MAU2, ZNF800, JAK3, PEX6, AGMAT, SNN

Column: pcbi.1010761.s009.xlsx-Epi_GEMs-V1301
Genes (45): KLHL20, ETV3, APLN, NR4A1, PLCH2, SLC38A12, VPS26B, KAT7, CCNG2, PPM1L, WDR26, VCPKMT, RRAD, ECD, NUDCD3, BTBD7, C18orf32, SIPA1L3, SYNJ1, CD68, RGP1, INTS15, MIEF1, DIPK2A, ZNF227, RCOR1, HMGCR, GALNT11, C3, PLEKHG2, PLAGL1, ULK3, RC3H1, MAP3K3, ANKDD1A, HPSE, SPATA33, NCALD, ZNF143, PLAC9, BOD1L1, MAML1, STXBP3, GLCCI1, KLC1

Column: pcbi.1010761.s009.xlsx-Epi_GEMs-V1302
Genes (48): LZTR1, NUDT16, PHC3, TENT4A, RC3H1, GAS6, TBC1D15, IREB2, CD40, TTPAL, PRDM1, ELP2, KDM5C, OPN3, ATG13, IGFBP7, NUMA1, PRKD3, FCGR2A, DSE, GPR137B, ARL17A, CEP192, SMNDC1, MMGT1, MIDEAS, FLVCR1, OCEL1, USF3, TMEM63A, SSX2IP, H2AX, LILRA5, TENT2, RPAP2, MAPDA, FCSK, NEDD1, FST, COL7A1, MRC1, CLASP1, C3orf38, RIF1, S100A7, GATAD2B, DENND3, HEATR5B

Column: pcbi.1010761.s009.xlsx-Epi_GEMs-V1303
Genes (45): ANKHD1, YLPM1, IFRD1, IFI30, PODXL, PATL1, AMPD3, ARID1B, NSMAF, AP1G1, DYRK1A, NUP160, MCRIP2, ZSWIM9, SMIM8, ZRSR2, BCAT1, SLC4A7, LRRC28, PRKAG2, A2M, TRIM66, ZBTB41, C5orf63, RDH10, WDR73, SERPINE1, RNASE1, ERO1A, KICS2, ZNF484, ARSB, SPATA20, STARD4, RPS6KA5, URGCP, ACSF3, KRT81, NDRG2, C20orf204, GPD2, KLHDC7B, RC3H1, CXCL11, PIK3CD

Column: pcbi.1010761.s009.xlsx-Epi_GEMs-V1304
Genes (46): STAT6, TUBGCP4, CLCN7, DOT1L, TXNRD1, VEZF1, TMEM87B, CEBPA, RBM10, ZNF302, ZNF350, VPS13D, ARSA, NECTIN2, ZFC3H1, SPARCL1, SETD2, XYLT2, ASB1, NECAP1, SRGAP3, QPCT, NOMO1, PLVAP, LRRC37B, MT1F, PTGES, TRMT13, ESM1, ZNF552, CCDC126, SCX, PRSS22, VPS13A, TOB1, NLRX1, NOTCH2, RAMP1, ADCK1, BRAF, DSG3, SYNJ2BP, OTUD5, JAG1, CREB3L2, PLBD1

Column: pcbi.1010761.s009.xlsx-Epi_GEMs-V1305
Genes (44): RAB3D, BATF3, BTN2A1, SKIC3, RABEP2, ZMYND11, ZFHX3, BRD3, ING3, DMKN, UBN2, TET2, SEC24B, FAM76A, LMNB1, TAOK1, ZNF600, ZNF821, PBX3, POLRMT, PAXIP1, TUBGCP6, LATS1, FBXL4, GGA3, CAMK2D, PRKCD, STN1, CHRNB1, ATXN1, ITGB8, SLC25A37, FIG4, ABHD5, LRIG2, SIRAL2, C3orf62, EGFL7, ZNF813, IRAK2, ARRDC2, MAPK8IP3, ZDHHC18, CTSL

Column: pcbi.1010761.s009.xlsx-Epi_GEMs-V1306
Genes (48): HNRNPUL2, FMR1, HBA2, DCAF16, SPINK6, ING3, SUPT3H, ZNF263, RC3H1, RFX7, PRAM1, FKBP4, KDM2B, NEDD1, VTI1A, GDPD5, SF3A2, SP3, ZMIZ1, SEMA7A, SLC27A3, BBIP1, PRR4, GTPBP2, MLLT10, BCL2A1, CCR10, OAF, VWF, ZNF254, LMCD1, PSTPIP2, RNF44, TARBP1, BRD3, TMEM209, POU5F2, MSL1, MIB1, OSBPL7, PDK1, ZNF487, GPS2, KDM4C, SECISBP2L, PLEKHG3, MAP4K5, CBR4

Column: pcbi.1010761.s009.xlsx-Epi_GEMs-V1307
Genes (44): SH2D3A, SCYL3, EXOC1, NFATC1, DSTYK, EP400, TNFRSF12A, JUNB, SMPDL3A, THADA, DENND6B, ZBTB35, RAB4B, DAPL1, ANKRD36C, ZFYVE16, THAP6, AMN1, PPM1A, DGCR2, CTC1, KLF2, ITPK1, OGT, IRAK2, FAM199X, VMAC, CCAR2, LARP4B, AP1M1, SEMA7A, TNFRSF11B, AKAP7, RBM43, SLC16A11, SPTLC2, CPSF2, MT1H, NUSAP1, TCTA, TAB2, SLC46A3, CACNA2D4, ZMYM3

Column: pcbi.1010761.s009.xlsx-Epi_GEMs-V1308
Genes (46): CLASRP, MAP3K11, MAST3, ENGASE, USP49, ZNF280D, ZBTB24, PANK4, WDSUB1, ZNF830, ANKRD17, PPP6R1, TMEM144, DEGS2, RNF41, BRD9, VPS39, RAB27B, CDHR3, MIS18BP1, CHMP6, GOLM2, TSLIG2, SNED1, ATF7IP2, SERPINB13, SIRPA, MIA3, FANK1, FRAT2, DGCR6, IFITM10, MAP2K4, LEPR, KRT14, ZNF264, HSH2D, NEK4, SMG5, F8A1, TBPL1, PRR14, CRTC1, SYNC, ANKFY1, FURIN

Column: pcbi.1010761.s009.xlsx-Epi_GEMs-V1309
Genes (43): CAMK1D, TUT1, CRIP2, BPGM, ARHGAP29, GMIP, RIN3, TGFA, TBC1D10B, PCGF3, SPRTN, OCEL1, SCX, ZNF638, SCAMP4, SETDB1, ACOX1, OPA1, MSI2, AGL, PAXIP1, ZHX2, ZBTB22, DPYSL2, LIPA, INO80D, DCAF15, ZNF595, MTUS1, MEX3C, NOSTRIN, DENND4C, CYB5D1, LTC4S, EVI5, ABHD13, CENPW, PHC3, PSMA6, ZNF224, FBXW7, NCK2, KCTD21

Column: pcbi.1010761.s009.xlsx-Epi_GEMs-V1310
Genes (45): NSF, SAMD1, POFUT2, TRRAP, EPCAM, RASA1, CNOT9, SESTD1, AP3M2, CCR1, BORCS6, IGFL2, DHX40, PLEKHO2, CHD7, S100A4, SAA2, ZNF487, NUDT19, ZFYVE26, PPP2R5E, GGA2, LRBA, NHSL2, MZF1, OSGIN2, GPATCH1, PLEKHB1, SMAD3, YTHDF1, AHI1, SLC2A6, XPNPEP3, MAPK11, CCNK, TDRD3, PCYT1A, HBEGF, RPRD1B, CASC3, TMEM167B, FBXO34, SYNM, USP32, INO80D

Column: pcbi.1010761.s009.xlsx-Epi_GEMs-V1311
Genes (46): CYP24A1, SEC24C, EPAS1, LAX1, PAN3, ZSCAN5A, PATL1, GGA2, PPP6R3, DIS3, CCDC142, NPIPA1, RBM27, RPUSD2, ATP2B1, DGCR2, TSPYL2, MPV17L, SLC16A11, SAMD9L, FMR1, GNB4, TMEM192, ELMO2, SIN3A, GNAO1, ANKRD13A, DNAJC10, SMAD3, LRBA, HSPB8, ZNF875, MS4A7, SLC25A24, ITFG2, MAP3K11, SMOC2, OCLN, HES4, TLE1, MEMO1, JMY, ANK3, DGKA, ANTXR2, CCDC30

Column: pcbi.1010761.s009.xlsx-Epi_GEMs-V1312
Genes (45): NCDN, NUFIP2, RHCG, RP9, SLC40A1, DNAJC5, LATS1, GRIPAP1, TFCP2, IRF5, UBE2S, DMTF1, LRRC58, APOC1, H2BC11, NUDCD3, HELZ2, ASB8, NRIP1, RBM43, NFIL3, GALNT6, DDX60, DNHD1, PDLIM4, LINS1, SENP6, ZNF362, FAM8A1, AKAP8, RAPGEF6, BLTP3A, VPS39, CCDC57, UFL1, NOP9, PIM2, EXOC3, GATAD1, LENG1, MED16, CASD1, CCAR2, NUP43, CCND2

Column: pcbi.1010761.s009.xlsx-Epi_GEMs-V1313
Genes (42): SLC25A35, TMCO6, KIF19, PARD6B, CCL19, STXBP6, KRI1, SMAD3, EXOC4, PRMT7, FBRS, CBLB, URGCP, WDR6, KIF1B, APH1B, IP6K1, STXBP3, CTCF, MBD2, ZNF277, SMAD4, SMPDL3A, GXYLT1, MTMR1, FCF1, PELI3, NBN, CLOCK, MARCO, ZNFX1, CTDP1, CMC1, PHACTR4, RIC1, TMEM167B, ADAP2, ZNF790, CLEC7A, PABIR2, POFUT2, HECTD4

Column: pcbi.1010761.s009.xlsx-Epi_GEMs-V1314
Genes (47): PRKAB2, CARNMT1, ACSS1, CRCT1, SOS1, ASTE1, CCDC88B, UXS1, ZBTB18, SP140, PTBP2, CFL2, MGP, FOS, APCDD1, DYRK1B, RAP1GAP2, ZNF384, CEP128, MTMR4, STX17, EDEM1, NOTCH1, USF3, CCNT1, LIX1L, MLH3, MAGIX, SPHK2, ZNF169, HEATR3, XPNPEP3, MSH3, NLK, CCL28, GPATCH1, KAT6B, TIFA, F8, RAB27B, TBC1D15, HSPB1, TRERF1, SHLD1, TOR4A, MMP11, MGRN1

Column: pcbi.1010761.s009.xlsx-Epi_GEMs-V1315
Genes (45): NAIF1, LEMD3, GATD3, CTTN, MIA3, MZF1, FLCN, ZNF595, PPWD1, C1orf54, NOL12, MMP3, GPR146, UBA1, LHPP, KCTD18, ALDOC, STAT6, ZFC3H1, SETD1B, ATXN2L, TMTC2, EZH1, NCOA4, YTHDF1, MSI2, TRMO, RGS16, BANK1, ZNF668, IGF2R, COL8A1, RP2, RAMP2, DCAF16, VPS26B, ADA, WASHC2C, NR4A3, NBR1, CIART, PUS10, OTULIN, KLHDC7B, RAP2C

Column: pcbi.1010761.s009.xlsx-Epi_GEMs-V1316
Genes (45): TCEAL9, SERPINI1, RALGAPB, FOXK1, AP4E1, PIK3CA, QSOX1, BLM, TTYH3, DOCK11, TIFA, INHBA, USP12, PDK1, ASB1, RIMKLB, ITPKB, ENO3, RBSN, TOPORS, H2AC25, ICA1, RENBP, IL33R, SGK1, PRKAB2, ZNF143, ASGR1, CCDC80, CYP4V2, KPNA2, CDK19, ACRBP, SLC33A1, APAF1, ZNF431, EMSY, CCR10, TTC21B, MT2A, SLC25A53, KLK8, ATF5, FAR1, TMEM120A

Column: pcbi.1010761.s009.xlsx-Epi_GEMs-V1317
Genes (42): SUPT6H, ACSM3, MAN2C1, ZNF320, FLOT2, DCP2, ZNF345, TSLIG2, TUBD1, CHMP7, CCDC126, PDZD8, PIF1, NINL, ST6GALNAC6, RAPGEF2, SEC24A, TMCC1, EDN1, CKLF, ZNF786, MTMR4, SLAIN1, ZNF701, MLLT10, MLLT3, H2AC20, TMEM131L, TTF1, GABARAPL1, PKN2, WDR44, GBP5, TMEM60, ZSCAN5A, ITGB6, KIZ, PROB1, FADS3, TNK2, SLC25A37, CAMK2D

Column: pcbi.1010761.s009.xlsx-Epi_GEMs-V1318
Genes (43): ZDHHC17, ARHGEF2, LOXL1, GRHL1, PGGHG, RBM47, ALG13, ZNF263, MYSM1, TSLIG2, KCNN4, VCPKMT, MTREX, LMO7, PM20D2, XIAP, HERC3, MAP3K11, FAM110A, EEIG1, IRF7, ZNF274, TNFAIP3, ISG20, ARHGAP19, BRSK1, SCAF8, CCND2, H6PD, CHIC1, ANAPC1, LDLRAP1, USP25, ARRDC2, DNAAF2, FTH1, NMT2, FBXO11, VMO1, PLCE1, ZNF414, ZNF561, PRSS23

Column: pcbi.1010761.s009.xlsx-Epi_GEMs-V1319
Genes (47): CDK19, TDRD3, SCAPER, BMF, MVB12B, HHAT, GALNT6, KLF16, ZNF652, SGK3, GMCL1, KIAA0232, CGRRF1, USP12, GPD1L, RPRD2, GTF3C1, PRPF39, LPIN2, SEMA3A, DGKE, CTLA4, RHEX, IRAK1, RP9, VPS18, ZCWPW1, ATG2A, YTHDC2, MMAA, ABHD2, VRK3, ZNF266, EXOC6, FN1, RPA4, CXorf38, TP53INP1, GALC, ZNF74, PPP1R15B, SOS1, TRRAP, NAA40, TSPAN13, JMY, PELI1

Column: pcbi.1010761.s009.xlsx-Epi_GEMs-V1320
Genes (44): CALCRL, ASB1, FCHSD2, ECHDC2, EFR3A, PARD6A, RAMP2, ADAMTS1, SLC39A8, IGIP, ADA, C12orf76, SNRK, COXFA4L2, PLPPR2, UIMC1, CD38, POLR3E, RHOQ, INTS15, APOOL, MINDY2, NXPH4, FBXL4, TRIP12, SCO2, STAT5B, ZKSCAN8, SELENOO, TAF6L, GNA13, RASD1, SH3TC1, UBR4, NFATC1, CPEB3, LENG8, BRD1, FZD10, KMT2B, NR2C1, SOS2, FAM110A, ARRDC2

Column: pcbi.1010761.s009.xlsx-Epi_GEMs-V1321
Genes (38): TOP3A, SCO2, TRAK2, NEIL2, PDE4A, FAM167B, UNC119, MAP3K7, CPEB2, SLC35E2B, IL4R, PTPRE, CDK12, RAD1, PRPF39, FOXJ3, ABCA5, MAPKAPK2, IL6, METTL4, ZNF688, RNF220, EPHA4, TRIM41, EMSY, DYSF, ZNF721, CTDP1, KCNN4, NXF1, CD40, CMTM4, C5AR1, ABI3, WBP2NL, MCM5, PREPL, RALGAPA1

Column: pcbi.1010761.s009.xlsx-Epi_GEMs-V1322
Genes (43): SCAF8, DDX10, RBM15, GADD45G, TMED5, FRZB, CCL8, DYRK2, LZTR1, NAA25, KAT8, ST3GAL2, CDK12, SIDT2, CENPC, TCF20, IP6K1, MED23, FOXK1, FAM76B, USP18, ESCO1, NFKBIB, HECA, NCOA1, ELMOD3, SLC17A5, COL3A1, MARF1, HPSE, BCAS3, TECPR1, FPR1, RGP1, ADAT2, FAM228B, MSH3, SESN1, RBM41, TNNC1, ARHGEF7, TBCD, DNAJC16

Column: pcbi.1010761.s009.xlsx-Epi_GEMs-V1323
Genes (45): ZNF654, ARMC7, PDS5A, RHEX, PKIG, TRAPPC10, PANK2, RANBP2, DCN, PCDH9, RAD17, PACS1, NEK8, AMPD3, LRIG2, RMDN2, GPS2, B4GALT1, UBR3, CRTC3, MAP2K6, FADS3, OPRM1, MEMO1, NNT, MED23, ANKFY1, DNAJB4, LMCD1, ASF1A, MEOX1, SGSM2, WARS1, YTHDF1, EDN2, ARAP2, ATP13A2, TMEM191C, ZNF793, MTM1, RAD9A, GNA15, POLG2, ZNF707, PTER

Column: pcbi.1010761.s009.xlsx-Epi_GEMs-V1324
Genes (41): BROX, MIB1, SENP3, MEMO1, STRBP, PPP6R3, ALG13, TUBGCP2, CNST, ING1, NEDD9, COL6A1, CARNMT1, GDAP2, CTBS, CRCP, BEST1, MCM3, ZFYVE28, NUAK2, BCL2, RNFT1, NBAS, PCMTD2, WDR44, CPNE2, DCAF8, ARFGEF1, HPS4, KDM7A, ATXN2L, S100A9, CCNT1, UACA, MRNIP, MYLIP, GATAD1, HEXIM1, TMTC1, RAB12, TSPAN2

Column: pcbi.1010761.s009.xlsx-Epi_GEMs-V1325
Genes (41): TRAK2, H1-4, ARID1B, RHPN1, HPS4, LMO2, SNX13, CAMK2D, GNPAT, TMED8, ALG13, ZNF267, CEP78, ABCD4, SLC15A4, CYP1B1, SCAF8, RIT1, ZNF800, ZNF562, CHST2, USP12, PYROXD1, PHF21A, TSPYL2, PCDH12, IL13RA1, FOXJ3, NFKB1, PPM1M, RCOR1, KIF21A, TUBB2A, SEPSECS, LOXL2, ZNG1B, SLC35E2B, PECR, GATAD2B, PLEKHN1, ICA1

Column: pcbi.1010761.s009.xlsx-Epi_GEMs-V1326
Genes (43): CMTM4, PNPLA2, HHAT, USP53, PPOX, ACSS1, SLC38A9, LAT2, WDFY3, TAF8, ELK3, PIF1, GOLGB1, CHRNB1, ATMIN, TENT2, AVL9, STX1A, NUDT19, SMPD1, NFIL3, ZNF7, IST1, HSPB8, JADE2, PRKAR2A, TRMT10B, FIZ1, RAB11FIP4, XCL2, PIGA, ENPP4, KLHL36, IFT38, AP3S2, BCL2, HELZ2, TSPAN4, VWA5A, PSTPIP2, CMTR2, PPP6R1, URGCP

Column: pcbi.1010761.s009.xlsx-Epi_GEMs-V1327
Genes (47): USP21, BRAF, EML2, SPON2, GRHL1, CCR1, RNF135, AKAP7, CDKAL1, MYBL2, MTMR6, ATP2B4, FOXK2, RELL2, ARRB1, GPATCH1, DUSP2, NMB, LYST, RPS6KA3, ARID2, MINDY2, CALML5, TUBGCP5, BTBD7, TGFBI, SESN3, PBX4, TNNT1, MEI1, DHRS1, GCLC, SLC37A3, URI1, POMC, KDM2A, SFXN5, CXCR6, KICS2, SIPA1L1, CENPC, PAPPA, EHMT2, CCDC152, CGAS, TBC1D4, RIMKLB

Column: pcbi.1010761.s009.xlsx-Epi_GEMs-V1328
Genes (44): PIGG, TBX1, LRRC58, LINS1, AP1G1, C6orf47, NNT, GLCCI1, BEST1, RAB2B, C12orf75, CREM, FBF1, ABTB3, EXOG, ZFP62, KAT6A, FAAP100, THUMPD1, ZNF12, EIF2AK3, APC, ARAP2, AVL9, ZNF611, ING3, PRDM15, IRF9, CCP110, PTPN9, KICS2, RIT1, SHLD1, UPF3B, DUSP2, DRAM1, GNB4, ATXN7L3B, SMOX, NSMAF, SORL1, ARL14EP, ATG9B, RTKN2

Column: pcbi.1010761.s009.xlsx-Epi_GEMs-V1329
Genes (47): STAT2, NABP1, TYW5, BPGM, STXBP3, TGFB3, MGLL, FNDC3B, TLE4, DNHD1, STAT6, U2AF1, BDKRB2, LMBR1L, RRM2B, YBEY, ADGRE2, PGPEP1, PTCH1, FN1, PGGT1B, CCDC3, CDC14A, SLC16A10, DSG3, WDFY3, BMP2K, TNRC6A, PPTC7, MTMR12, AGO3, SLC25A40, POLR2A, PUM2, IFI27, DHX37, MILR1, ZNF26, HMGCS1, STN1, PTGER4, FAM228B, MPPE1, SENP5, PYROXD1, SPMIP8, NKRF

Column: pcbi.1010761.s009.xlsx-Epi_GEMs-V1330
Genes (44): HAUS3, FASLG, PNPT1, TMEM33, ARSD, REC8, TMEM131, ARSA, KLF12, ZNF776, SERPINA1, SMIM14, RAB12, ZG16B, PLCH2, STMN1, CCDC97, RBM45, DRC12, ZNF14, WDR89, TLK1, MED29, GRIPAP1, HSDL1, ZNF562, TMEM209, CHD1L, MXD1, H2AC6, B3GNT7, DPP8, PABIR2, CCDC174, ANKFY1, PHF6, JADE2, CPNE2, ADGRG5, SAMD4B, B3GALT4, DENND1C, VWA5A, HMBOX1

Column: pcbi.1010761.s009.xlsx-Epi_GEMs-V1331
Genes (43): TCTN3, KPNA5, TMEM87B, AP5Z1, ARHGAP25, CRYZL1, GPRC5A, FBXL3, ENDOV, USP53, MR1, VCPIP1, CERK, LRIG1, TMCC1, FBXW11, ELK3, TGFBR1, SLCO3A1, LATS1, ARHGAP29, SLAMF7, SLC16A4, ARRDC4, NCK2, METTL18, PODXL, BRD1, MICA, ZNF550, ZNF28, PLAGL2, PDK1, PRRX1, UBE4B, PIK3CA, ZNRF2, ITGB2, HSF4, FUCA1, RAB5B, HYCC1, SETX

Column: pcbi.1010761.s009.xlsx-Epi_GEMs-V1332
Genes (43): PLIN2, ITGA6, STK38, VMO1, LIX1L, GNA13, LSM14B, UTY, OAS1, PARD6A, WDR76, DAPP1, UBXN11, GGA2, PSME4, PITPNC1, FAM111A, EHBP1L1, FCHSD1, AKAP10, WDR5B, TRIM59, ZNF251, FYCO1, METTL3, MTMR4, SDCBP2, RBM22, CDH11, SFMBT2, KLHL25, ZYG11B, KDM2B, ALG6, KRABD5, ACOX1, CRISPLD2, ZNF524, MATN2, C6orf132, NUP210, DOT1L, A2ML1

Column: pcbi.1010761.s009.xlsx-Epi_GEMs-V1333
Genes (45): AQR, METTL16, SLC36A4, THBD, CLASRP, HDAC7, STRADB, SH2D3C, SGPP1, DDX10, PLPP3, HUS1B, SPIDR, UBE2S, MON2, CHD8, PRIMPOL, CNKSR3, LYAR, MAPK11, DMXL2, NBPF10, RPA4, LIPE, NEK4, ZBTB33, STRN4, RPAP2, SEL1L, SH2B1, CES2, ZNF37A, HCK, SMIM8, NCALD, SLX1A, TOGARAM1, UNKL, ATP11A, ARHGEF9, FGFBP1, CHFR, CLOCK, SELENOO, SLC60A2

Column: pcbi.1010761.s009.xlsx-Epi_GEMs-V1334
Genes (43): SMNDC1, MAP4K2, WWP1, PPP1R14A, FNDC3A, YY1AP1, ZBTB7B, LRRC37B, LMO7, CNOT11, ZSWIM8, WDR59, GTPBP1, MYADM, AKR1C3, SIDT2, ZNF605, THRA, GALT, RPRD1A, TFE3, TIGD1, ZNF787, OTUD7B, SLC30A1, SYNGAP1, RAB20, TNKS2, NOL12, ARAP2, ATM, NAA30, PCOLCE, ZNF808, CSF1R, SMG5, STRIP1, EPB41, NUP50, COG1, GSAP, KIAA0513, EXOG

Column: pcbi.1010761.s009.xlsx-Epi_GEMs-V1335
Genes (42): NLK, CCNB1, HDAC10, RXRB, GIMAP5, PPIF, RASA4, CA13, THSD1, FAM111A, YTHDF3, XPA, SNN, MORC3, SYNJ1, PAQR3, TUBB2B, H3C10, KAT7, IRF8, OCLN, RBM10, PMS1, NVL, GNS, KDM6B, BRD3, ENGASE, ODAD3, CCNT1, ITFG2, ZC2HC1C, LRIF1, NAPEPLD, TNRC6A, C3AR1, KDM4B, RAPGEF3, SLC6A14, SMG7, DENND10, STAT6

Column: pcbi.1010761.s009.xlsx-Epi_GEMs-V1336
Genes (46): TREM1, TAMALIN, CUX1, IL6R, KRABD2, HPS3, KMT2B, ZG16B, GPR137B, VPS13D, PAPPA, VRK3, BCL2L11, MSI2, N4BP1, FOXO1, HCFC2, NAA16, CCDC28A, F8, B3GAT2, SLC38A9, RPAP2, RASGRP3, S100P, XPO4, TNRC6A, ARHGEF26, DDI2, GALK2, MEF2A, CPD, XPO7, ZNF281, SRD5A3, DHX40, REV3L, UNC13D, TMED8, CDK10, ZNF557, DOCK10, FAM169A, RNF111, TAF1A, MUC1

Column: pcbi.1010761.s009.xlsx-Epi_GEMs-V1337
Genes (44): CCDC14, ADGRG1, ZNF181, UBE4B, NOL12, TAMALIN, C5orf63, ZFP91, RGS3, TRIM8, FGFR1, BATF3, KLF11, IKBKB, SLC7A6, SORL1, NAPEPLD, ZNF304, MED15, CUL5, RBSN, AP4B1, ARB2A, CCDC91, SUPT3H, LDLRAP1, YPEL1, FAM76B, TBCCD1, CCR7, SPAG9, SELENOO, HERC5, BMPR2, METTL22, ANO9, INPP5A, TSPYL2, ZHX2, NUMA1, RAB5B, SLC22A15, D2HGDH, RHOT1

Column: pcbi.1010761.s009.xlsx-Epi_GEMs-V1338
Genes (45): GCLM, PCLAF, ARK2N, WHRN, KANSL2, XCL1, VAMP1, AGK, POU2F2, APBB1, TMEM120B, COL7A1, KLHL21, COP1, ELN, MKNK1, BKGD, ABCA7, USP9Y, TMEM168, OSGIN2, ICA1L, UFL1, RORA, ARAP2, TCEAL9, ELK4, CAPN12, TMEM161B, VPS18, INO80D, CGRRF1, RNF111, NIBAN1, RASD1, CRIP2, ASF1A, WWP1, ZNF26, TARS3, DENND1B, EPHA1, TMEM87B, DTX3, DHX37

Column: pcbi.1010761.s009.xlsx-Epi_GEMs-V1339
Genes (43): ESCO1, FYRD1, ERMAP, CHD7, BBS9, SLC2A6, NFKBID, ZC3H7A, GNPAT, ZNF276, SLFN13, SPRR2G, IRAK2, CREB5, ZXDC, RAB11FIP2, PLB1, COG5, GABPB2, SLC27A3, ATAD2B, SDCBP2, TRIM33, METAP1D, EMB, IRF9, ENC1, RNF24, KRIT1, ALDH5A1, CLIP4, FNDC3A, MTMR6, USP9X, FLOT2, ZNF628, TIMP2, APOD, TCF7L2, VEGFA, TMEM63A, CUL3, GSK3B

Column: pcbi.1010761.s009.xlsx-Epi_GEMs-V1340
Genes (46): ATP6V1B2, SUCO, TRAF6, FOXJ2, ARL8A, FNDC3B, PDLIM4, N4BP2, SOD3, TBC1D25, IL6ST, ARHGEF7, ZFX, NR3C1, ZNF274, PPIP5K2, NACC2, ADNP2, KIF21A, SRGAP2C, DEPP1, WWP1, ZNF761, ALG13, PLXNA3, CTHRC1, SERINC5, DUSP6, HPS4, ZNF646, RNF111, ATP6V1E2, MFSD11, TRPM2, ZNF606, RIC8B, CEACAM6, SWSAP1, PRDM15, AGAP6, LTN1, NLK, CENPC, CAMK1D, FKRP, STXBP5

Column: pcbi.1010761.s009.xlsx-Epi_GEMs-V1341
Genes (48): LYPLAL1, PAXIP1, CEP250, STAT6, ETV2, CMTR1, ADGRG1, ZNF839, SIRPA, NDST2, ABHD3, HGS, SCPEP1, CRTC3, KPNA6, NEK5, C15orf40, PDE7A, CD74, CEBPB, NXPE3, ZNF224, S1PR3, VPS13C, GNG11, RPAP2, ZHX2, RNF138, PBRM1, PCID2, LMO7, ACAT1, DYNC2I1, ADAM12, USP12, GRIPAP1, TCN2, ADAT1, UNC13D, SAMD9, RPA1, POFUT2, VPS18, TNPO3, ATAD2B, FBXO31, MAN2A2, LIN37

Column: pcbi.1010761.s009.xlsx-Epi_GEMs-V1342
Genes (43): HYPK, PLEKHG2, NNT, SEC16A, PANK4, ZNF76, ACCS, PLXNC1, ZNF296, SLC36A4, TUG1, SAP30, WDFY2, CLN8, RRN3, FBRSL1, ZFP91, SBF2, CARD11, NPAT, LARP4B, GATAD2B, DCAF1, WDR48, ZCWPW1, KLF9, BBIP1, VWF, NUDCD3, ZBTB37, ECD, IKBKB, DMKN, TCTN3, NR1D2, SETD5, NOMO3, C12orf76, SFSWAP, OSBPL10, ITGB6, BBC3, STMN3

Column: pcbi.1010761.s009.xlsx-Epi_GEMs-V1343
Genes (48): ZBTB37, CENATAC, CLCN7, CRISPLD2, VPS50, CYP24A1, RCAN1, BCLAF3, PPP6R3, EXOC6, CORO1C, NAF1, PLEK, HIP1, NATD1, IKBKE, NT5C2, CARNMT1, BMPR2, BCL2L11, ZNF317, CARD11, RIPK3, DGKA, RC3H2, HACE1, SOSTDC1, POU2F1, SUGP2, TGM2, MCEMP1, ZNF585B, ARHGEF7, MAN2A1, IRF2BPL, KIAA0930, CA2, POGZ, HILPDA, ITPR2, ZNF669, FBF1, SPIN4, PWWP2A, CDKAL1, EXOC1, TMEM204, SELENOO

Column: pcbi.1010761.s009.xlsx-Epi_GEMs-V1344
Genes (45): DCAF15, BORCS6, OTULINL, BTN2A1, PDK1, CKAP4, MTMR4, COL9A3, DIPK2A, MAPKAPK2, LENG8, PAFAH2, MPPE1, NLK, USP7, TAB2, SWSAP1, CALCOCO1, NFYA, GNLY, UBN2, FHOD1, DSG3, POLR3A, HECTD4, RUNDC1, MT1H, MAP1LC3B2, ZNG1E, DSTYK, PLEKHM1, CORO1C, NSUN5, ZBED6, PRKD3, EXOC2, ARL14EP, PSEN1, CEP350, NOD2, CIMIP2B, DBF4B, MAP2K6, MICU2, GNA15

Column: pcbi.1010761.s009.xlsx-Epi_GEMs-V1345
Genes (40): PSTPIP2, RRAS2, SEMA3A, MRI1, C18orf32, FGFBP1, VEGFA, SAA2, GPM6B, AKNA, TP53I11, ZMYM5, TRIB3, ACAD8, PCNX4, ZNF263, CPT1A, RGP1, CCNY, DYSF, CARS2, FAM184B, PTGER4, ANKRD49, RIT1, CD177, TCAF2, PAPOLG, LACTB, RASA2, OGG1, STX1A, KDM5C, RBM27, VAMP4, RCAN1, TPRG1, CA11, RNF39, NABP1

Column: pcbi.1010761.s009.xlsx-Epi_GEMs-V1346
Genes (43): GDPD1, HIPK1, LRRK2, ASPSCR1, VEZF1, ZXDA, MYL2, ZBED4, CDK6, EPS8, HAMP, HEY1, ZBTB10, PDGFRA, DNAH1, NAA25, RRAGD, PIGM, TRPM7, POLI, METTL16, EPHX2, ITPK1, LAMB2, ZNF350, UNC119, SGSM2, ASAP1, PBX3, PARP6, SEC24A, ZNF274, HDDC3, CA13, KCNE3, TUT1, ZDHHC7, CENATAC, C2orf42, UNK, OTUD1, BCDIN3D, KLK1

Column: pcbi.1010761.s009.xlsx-Epi_GEMs-V1347
Genes (43): PEX1, FHOD1, PECR, ARL8A, ASB1, NRIP1, ZSCAN16, FAM217B, PPP1R9B, SP140, FAR1, HNRNPUL2, PLEKHO2, LPCAT1, PNPLA8, SLFN13, DHRS1, ATP6V1A, APOBEC3G, KIAA2013, MALT1, IER5L, PPP1R3D, GTF2H2, P2RX7, ITPK1, TRMT1, PRKRIP1, FXYD2, ANGPTL4, H2BC15, STYX, IGFBP3, ZNF518B, SIRAL2, WDR59, AGR2, TPPP3, ANO6, MATN2, MZF1, FYRD1, ARHGAP35

Column: pcbi.1010761.s009.xlsx-Epi_GEMs-V1348
Genes (41): CDK13, PHF6, MYL11, ARIH1, SNRNP48, AGO2, HSD17B7, IFIT5, PPM1N, S100B, HTRA1, ARIH2, MKNK1, TNRC18, PCOLCE, USP20, PHLDB3, ZBED4, SHTN1, PANK2, BOD1L1, ZNF689, SLC37A3, C1orf162, CNOT11, PRSS8, IL1B, UBR1, VRK3, PARP4, KLF2, ARSD, DOT1L, TXNDC11, IL7R, ARHGAP27, H2AC25, ZNF169, THAP5, QTMAN, TOR1AIP1

Column: pcbi.1010761.s009.xlsx-Epi_GEMs-V1349
Genes (47): MYSM1, FANCA, ZNF680, STK39, TENT4A, MBOAT1, WDR82, YLPM1, PHLDB3, TBC1D5, TNC, PDPN, HS3ST3B1, RNASE1, APOOL, INO80D, ST3GAL2, CYP4V2, APP, DCP1B, CUTC, PDIK1L, NXPE3, CRADD, ST6GALNAC6, NUDT19, ACOX1, HERC6, CLOCK, ZNF721, EXOC6, CEP162, TRIM73, ZFYVE27, BANK1, LYPLAL1, RCOR1, NPEPPS, LENG1, MAP4K4, HOMER1, SNRNP48, IGSF8, H2AC20, OLFML2B, UBOX5, REXO1

Column: pcbi.1010761.s009.xlsx-Epi_GEMs-V1350
Genes (46): LLGL2, ZNF778, KANSL2, TULP4, PRXL2A, POLR1F, PTPRS, MXI1, TCF20, ZNF770, PPP1R3D, RBM48, SOSTDC1, NACA2, PNPT1, ABHD5, HSPBAP1, IFRD1, MMAA, ZNF567, WDR37, SPATA2L, BLM, ZNF880, KLHL28, NTHL1, STATH, H2AC6, CITED2, GCNT4, KIAA0040, STYX, DNAJC10, FOXJ3, PLXNC1, TRAF6, CCNB2, SUGP2, CLASP2, SAMD1, SMAD9, AKR1C1, SIPA1L3, ZNF512, EXOC4, MCM9

Column: pcbi.1010761.s009.xlsx-Epi_GEMs-V1351
Genes (38): ARSG, NMB, FHIP1B, SMYD4, ADAMTS4, ZC3H8, CAPN3, PRELP, RAD51D, RNF144B, TSHZ1, CCL8, FOXK1, NFX1, IDO1, CDAN1, PPP1R12B, BROX, RASGRP3, POLG2, RCBTB1, UFL1, ARID1A, PPFIA1, C1orf21, TRPS1, NAIF1, GDPD5, NDST2, WDR73, ZNF703, ZNF644, PXK, PRIMPOL, ZBTB48, TOM1, CNOT8, UBASH3B

Column: pcbi.1010761.s009.xlsx-Epi_GEMs-V1352
Genes (47): ZMYM3, GOLM2, PRR14L, ZFPM1, NIPBL, RBP7, SIRPA, BRD3, CCDC146, FBXW7, SAP30, PLPP3, SLCO4A1, MEPCE, C19orf47, SERTAD3, MAML3, PRMT7, ASNS, TRAPPC2, RCN3, ATXN1, WAPL, GALNT11, PIAS3, HIPK3, SMIM8, LIMA1, CFD, SGSM3, DHFR2, SERPINF1, NUP214, ECM2, BKGD, RHOBTB3, CNBD2, VPS26B, BDP1, TUT7, RGPD5, ARPIN, SRBD1, NEU1, ADAM17, ACTA1, EFR3A

Column: pcbi.1010761.s009.xlsx-Epi_GEMs-V1353
Genes (45): MLLT11, SLAMF9, SHTN1, MMD, HOXB4, PSEN1, CAPN12, UNKL, DCP1A, GTF3C1, JARID2, TNKS2, RAD17, PRKAA1, ITM2C, TULP4, BICRAL, IGFBP3, PDGFA, PHC2, NCCRP1, MTERF1, PIK3C2B, KCTD20, RHPN1, JADE2, NNT, ORMDL3, UNK, ATG13, PDK4, ARSA, BGN, IPO8, EDEM3, NBPF9, VEGFA, ZNF25, EPHX2, ZBTB41, SOS1, MSL2, RBM26, VPS36, ARHGEF2

Column: pcbi.1010761.s009.xlsx-Epi_GEMs-V1354
Genes (44): IGF2R, SLC2A6, CTSV, PGBD2, GPATCH2L, SYT11, DYNLT2, NOTCH2, COG2, GZMH, LGALS8, PIAS2, DYNLL2, GADD45A, ZC2HC1C, MYO1F, RECK, HNRNPLL, C3orf38, MAML1, FUOM, BLTP1, MSI2, SF3A2, CUL3, ZNF134, ZSCAN16, TOGARAM1, CCDC186, DMKN, S100P, ACTN1, ZFHX3, POLK, ZNF225, DENND2C, AGO3, IL4I1, GLMN, PID1, HIPK1, RALGAPA1, RANBP9, ARAP1

Column: pcbi.1010761.s009.xlsx-Epi_GEMs-V1355
Genes (40): DNAJA4, ZNF18, RHBDF2, SP140L, PTGS2, RPS27, ZNF571, SLC46A3, RECQL, PRKAR2A, STMN1, PPP6R2, INSR, RFLNB, HACD1, ARMC2, PTAFR, SENP1, NGLY1, SCYL2, PECR, AGGF1, KLF11, ZNF524, AKAP12, RBP7, HSDL1, EVI5, CMC1, ICOS, VEZF1, RGS2, LPCAT2, SEC24B, FAM193B, FLT1, ADAM19, SETD7, ARL17B, PBX2

Column: pcbi.1010761.s009.xlsx-Epi_GEMs-V1356
Genes (45): NRDE2, ICA1, MGP, MTERF2, FBXW7, MED13L, SMAD4, EDRF1, LGALS3BP, TNK2, INTS15, KIAA1958, DNAAF1, NCOA3, FHIT, IL12RB2, MTM1, RAB12, CYP1B1, ZHX3, ZC3H7A, ERGIC1, CLEC12A, GPR160, RC3H2, HELZ2, PCYT2, SEC23IP, TSHZ3, ARIH1, WWTR1, EPCAM, USP33, RPS29, VMAC, ZNF16, RLF, HDAC9, PDS5A, B4GALT1, NVL, MXRA5, ZNRF2, IFITM1, VCPIP1

Column: pcbi.1010761.s009.xlsx-Epi_GEMs-V1357
Genes (46): GPR68, CRADD, PTAFR, ZNF33A, KLHDC4, RALGDS, SGTB, LMCD1, KMT2C, ZNF528, SLC38A10, SBF2, ZFAND2A, TBC1D25, SLC30A7, SEC23A, HPS3, PTPRS, TMEM167B, CCDC159, SLC26A2, ZNF512, ZFAT, NBEAL2, NDRG2, INTS3, RALGPS2, LMBR1L, EP400, HCFC2, ATOSA, OTUD1, RUNX3, NEK7, H1-4, RIGI, UBR2, ADCY7, KPNA6, DYSF, IL12RB2, RNF146, INTS4, MTHFR, SEC24D, FLCN

Column: pcbi.1010761.s009.xlsx-Epi_GEMs-V1358
Genes (46): SAP30, STRIP1, GSK3B, C3orf62, KYAT1, ENDOV, BBS2, GOLM2, PLAGL2, AKR1C3, DNAAF9, HOXB3, PRRT3, C17orf67, ZNF319, ARHGEF3, BICDL1, PTN, CRTC3, CEP135, HPGD, ZNF292, STAT5A, SLC2A4RG, RNF4, CEMIP2, NLRX1, KIF22, PREPL, MTMR1, PGGT1B, PPM1D, SUGP2, MORC3, ASCL2, RNFT1, TCHP, KIF2A, ACSF3, RNF44, THAP2, AGO1, FILIP1, GPS2, FGFBP1, AP1S2
